Gene lists read by software from the paper's tables and supplementary files (Rummagene). Names were converted to human gene symbols, whatever the organism studied; row order is not kept.

Genes (312): GATA4, LBX1, NHLH2, TNFRSF11A, GBX2, ADM2, LAMP3, VSTM2A, PIEZO2, MYO3A, DSP, PCDHB4, NOTO, TBX2, DLX2, ISLR2, PCDHGA2, SPINT2, PRR16, IRX1, SPTBN1, ZFP42, APBB1IP, PTPRN2, SYNGR3, DNAH14, FBRSL1, IRF8, IRX2, NEFL, NR5A2, KBTBD11, ZYG11A, IGF2BP1, PRDM14, MAPK15, ZNF154, HOXD12, KCNC2, OTX2, NKX2-5, DUOX1, TRIM58, ZNF492, NPY, ZNF177, MAL2, SNCA, POU4F1, DPYS, NKX2-1, C14orf39, CTNNA2, AP1S3, HAND2, CXCL1, POM121L2, CNTNAP2, GRM6, AJAP1, C1orf115, SVIL, HOXC9, DNAJA4, GDF6, PIK3R5, RFX6, USP2, PCDHGA1, CPM, TFAP2D, FBLN2, CRCT1, PAQR9, ALX4, ZNF233, AGBL4, ISL2, PAX2, NHLRC1, COL24A1, RUNX2, KCNA4, TPBG, PPT2, DLX5, TBX5, ELAVL4, PCDH8, GALNT17, WIF1, SLC22A16, SLC25A21, WRAP73, SOX14, CPAMD8, BOLL, NKX2-4, WSCD2, SIM1, NINL, FOXE3, LAMC2, ONECUT3, GREB1L, MACROH2A1, FOXD3, FOXI3, HCN1, MACROD2, EFCC1, CLXN, EN1, CBLN1, MEIS2, SYK, FOXI2, USP44, MME, TFAP2A, EPHA1, ZNF560, HOXD10, TLX3, DIO3, VAX1, RPL39L, TMEM132C, PRAC1, GABRA1, WT1, TBX18, NEFH, HOXB4, SP9, LHX5, FABP5, ZC3HAV1L, RBFOX1, ZIC4, CERKL, ADCYAP1, MARCHF11, GABRB2, RASGRF2, JCAD, SCGN, SACK1B, VGLL2, SLFN12L, SLC5A7, L1TD1, NPHS2, CCL28, CACNA1B, ASCL4, IRAK3, MKX, PAX9, RAB11FIP1, NXPH1, PGR, ASIC2, MEIOC, OSR2, GSC, SPOCK1, ISL1, NKX2-3, CNTN4, GJA3, CTSZ, TDRD10, HENMT1, LHX8, DOC2B, LHX4, HOXC11, PDX1, GATA6, OTP, CNIH3, GABRG3, TCF21, CACNA1E, IRX5, EOMES, POPDC3, TES, DEUP1, TWIST1, TBXT, HOXA5, ZNF215, ALX1, SPAG6, PITX2, ZIC1, CNTNAP5, DOCK5, RNLS, TBX4, TCERG1L, FOXB1, SNAI1, MTMR7, ACTRT3, ACOXL, TRIM71, TLX1, DKK2, TMEM132D, ISM1, OXTR, RNF207, HTATIP2, PHOX2B, BARHL2, FZD10, OLIG3, TAFA4, RALYL, ANK1, ZNF518B, CYP26B1, PRRT1, SGPP2, FGF12, KHDRBS2, NKX6-2, ARHGAP44, HOXD11, SYNM, FOXA2, IRX3, PAX7, HOXA2, FOXE1, GREM1, MNX1, HOXD13, EHHADH, EFCAB13, NKX6-1, HOXD8, TRAPPC5, SLC12A5, EPHA6, C11orf87, ABCB1, NCR3LG1, GATA2, NKX2-6, BEND4, PAX3, TP73, MYO1B, NETO1, TRIM59, TNFSF11, PENK, TCHH, SHOX2, TBX20, DAW1, GLS2, DPP10, GCM2, ASCL2, MCHR2, NKX3-2, ALKAL1, HOXD4, CCR10, HOXA10, CLEC14A, FERD3L, SIX6, HOXA7, TFAP2B, FOXA1, DRD5, PRDM13, EGR3, SPATA18, NPTX2, ALDH1A2, OPRK1, THBD, KCNK9, ADAMTS16, EBF1, IKZF1, GPR6, KCNV1, NRN1, CCSER1, CXCL12, DOK6, FLT4, HOXD1, GATA3, FOXF1, SPHKAP, PRDM6, TRPC6, EBF2, MSC, PPARG, BDNF, NKAPL, HOXB3
Column: 1471-2407-14-506-S7.xlsx-S6_gene_lists-pGBM_only_n_338
Caption: genes that were only methylated in sGBM samples according to our criteria (Additional file **7**)  Additional file 7: Table S6Gene lists for hypermethylated genes exclusively in sGBM or pGBM samples, following comparison between the lists for the two tumor types  Click here for file

Genes (168): CNGA3, MCF2L2, TUBA4B, HNRNPF, KCNC4, NFKBIZ, DPYSL5, CXCR4, ERBB2, QNG1, CREM, OTOF, RNF39, ZMIZ1, CNPY1, TOMM20L, HEATR4, HPCA, TMED7-TICAM2, ATP5MC2, BMP4, C1QTNF12, MAPT, CORO6, COL21A1, LGALS3, COL9A2, NIPAL4, OPCML, CBLN3, RUSC1, GSX2, KCNS2, DEDD2, SSH3, MEGF11, GRIN1, PYCARD, PACS2, LRRC3B, MT1E, LYPD1, MYRIP, CLEC2L, KCNAB3, CYP11A1, SLC35G2, RPP25, FCHSD1, MEGF10, SOCS3, BORCS8-MEF2B, CSRP1, VILL, CLSTN1, WNK2, NCAM2, ZAR1, XKR8, TMBIM1, VWDE, IQSEC1, ACTG1, ACRBP, MYO15B, SKOR1, COL12A1, PPP1CC, SHANK1, TMEM144, RASGRP2, DERL3, ZNF296, DDN, PTPRN, PDPN, MACROD1, MYO18A, RAB32, VMO1, BMPR2, CPQ, UNC13A, MAST1, TET1, DOK7, SOST, SHH, NPM2, GNMT, COL19A1, GIPR, CRIP1, AOPEP, DRC1, MAGI2, PAMR1, UBE2E2, NSUN7, AKR7A3, CCNI2, SRRM3, CNTN2, ZMYND10, RBP1, H4C13, ALS2CL, PIM3, C2CD4A, CPLX1, H4C4, LRAT, MDK, G0S2, RAPGEFL1, EBAG9, ARHGAP24, EFEMP1, SEC31B, TAMALIN, TMEM26, SIAH1, SGK1, MYADM, B3GNT7, RARG, KLF5, LZTS2, CELF5, ADAM12, SORBS3, PICK1, APBA2, GRAMD2A, NRG2, PRR15, MT1M, EPAS1, HDAC4, PDE4A, KCNB1, HSD11B2, SPEG, NR4A1, MAL, KLHL35, TPPP3, HSPA2, RFX8, RFX4, KIF5C, PSD, ACSL1, TCEA3, RAB27B, KCNQ4, RNF135, SNX31, PXDN, MEDAG, OSBPL9, BCAT1, SCGB3A1, SLC22A15, KIAA1614, ARL9, LY6H, CFLAR
Column: 1471-2407-14-506-S7.xlsx-S6_gene_lists-sGBM_only_n_180

Genes (207): ARL9, DRD4, MARVELD2, CACNG8, BNC1, IDUA, MAGI2, GFI1, CBLN3, STEAP4, ADGRL4, ATP5MC2, PCDHGA4, ADRA1A, PICK1, CFLAR, MBP, PDLIM4, PRR15, NR4A1, AKR7A3, DRC1, CCDC68, RNF135, TXNRD1, MAPT, BMP4, LY6H, RBP1, GRAMD2A, PROM1, HOXC4, G0S2, ZBED3, MYADM, GSX2, SPACA6, RNF39, PAX6, CPQ, KCNB1, DDN, MAL, HSD11B2, SOCS3, CRIP1, VILL, RHBDF2, TET2, ZNF704, EYA4, ONECUT1, NFKBIZ, NEFM, SCGB3A1, ADAM12, CCNI2, CRACR2A, UNC13A, SIX3, LHX5, TNXB, CELF5, CFTR, MYL12A, EPHX3, B3GNT7, TOM1L1, EFEMP1, DKK1, M1AP, PSD, PNMT, TPPP3, BCAT1, NRXN1, WNK2, NRG2, RAB27B, SHH, PPP1R36, ACTG1, C1QTNF12, GNAL, RASSF10, TMEM26, PDE4A, GNMT, SOST, LZTS2, CPLX1, KIF5C, APBA2, COL11A2, DLGAP3, NEUROD1, TTC12, CLEC2L, TMED7-TICAM2, SHANK1, TCEA3, TBR1, PRRT1, ZAR1, NUAK1, SSH3, CNTN2, GDNF, ACTA1, MEGF10, MYO15B, SNX31, QPCT, PLA2R1, NPM2, ZMYND10, TET1, ONECUT2, SERPINB1, DSC3, KIAA1614, RAPGEFL1, IER3, SKOR1, COL21A1, NXPH4, SEC31B, PACS2, B3GALT4, TOX2, PPP1R14A, IQSEC1, ME1, KCNIP3, CLHC1, CMTM2, ADAM32, RFX4, FCHSD1, PAMR1, ACSL1, FZD6, RPP25, CYBA, NBL1, TUBA4B, MACROD1, CNGA3, PYCARD, COL9A2, THAP4, FLOT1, SSTR1, LRRC3B, ERBB2, NSD1, NID2, NSUN7, SLC35G2, GRID2IP, MYRIP, HNRNPF, VRK2, LPCAT2, RASGRP2, OBSCN, SPEG, RBP7, NTN1, EPHA10, THRB, SLC34A2, PDPN, TAFA1, NIPAL4, C1orf94, SST, RGMA, ALS2CL, HPDL, ACTR3C, MEDAG, CMYA5, OPCML, PTH1R, SRRM3, VAX2, CRACDL, CORO6, TAMALIN, PXDN, GRIN1, EVX2, RHOD, MT1M, MCF2L2, ANXA2, CYP11A1, KLHL35, KCNS2, CLSTN1, CELF4, CACNA1C, AOPEP, ACRBP, GAREM2, CPNE8
Column: 1471-2407-14-506-S4.xlsx-S2_Gene_symbols-Gene_symbol; 1471-2407-14-506-S4.xlsx-S3__Beta_values-Gene_symbol
Caption: list represents 232 genes and was, as before, reduced to 218 genes (represented by 91**4**)  Additional file 4: Table S2This table contains the gene symbols for probes methylated in grade II, III and IV samples in 3 or more probes. Table S3. This table contains probe beta values for the genes listed in Table S2  Click here for file

Paper: PMC4227105
